Paper: PMC13188227
Gene lists read by software from the paper's tables and supplementary files (Rummagene). Names were converted to human gene symbols, whatever the organism studied; row order is not kept.

Column: v1.xml-Table_1-Nomenclature
Genes (12): MMP12 MMP13 MMP14 MMP15 MMP16 MMP17 MMP2 MMP20 MMP26 MMP3 MMP7 MMP9
